Paper: PMC8831959
Source: Rummagene, which extracts columns of genes from supplementary tables. Genes are given as human symbols even where the study used another organism, and not in the table's order.

Column: JCMM-26-1169-s001.xlsx-Sheet1-Unnamed_2
Caption: previously shown to be associated with risk of cardiovascular disease in other studies (Table **S2**)  Table S2  Click here for additional data file
Genes (22): ACE, BAG3, CALM1, CD93, COL4A2, DDAH2, FXN, GPX1, HSPB7, LPL, LXN, MAP4, MYL2, MYL3, NCAM1, NPPA, PON2, POSTN, THBS4, TMEM43, TNNT2, TPM1

Column: JCMM-26-1169-s001.xlsx-Sheet1-Unnamed_6
Caption: previously shown to be associated with risk of cardiovascular disease in other studies (Table **S2**)  Table S2  Click here for additional data file
Genes (14): CAV3, DSG2, DSP, EPHX2, GNB3, HSPD1, KCNJ11, KCNJ2, KCNQ1, MYBPC3, RYR1, RYR2, SMARCA4, ZC3HC1
